Paper: PMC13647039
Source: Rummagene, which extracts columns of genes from supplementary tables. Genes are given as human symbols even where the study used another organism, and not in the table's order.

Column: ADVS-9999-e78160-s001.docx-3-Antibody
Genes (6): RPL11 GAPDH LDHA EP300 PARP14 EEF1A1

Column: ADVS-9999-e78160-s005.xlsx-Pan-Kla-Unnamed_3
Genes (52): PIK3CD FMOD MYH15 ARHGAP29 KIF27 SET AZGP1 DNAH5 SPARCL1 RPL10 MAP1B GLUL SHMT1 PCDHGC4 ACAD9 ITLN1 S100A7 NRK MDC1 CALD1 ZBED4 LIN7C PARP1 MPO CSTA PSD3 RPL11 SCFD1 RIT2 PLEKHG4B METTL1 DMKN AAK1 LACRT DYNC1I2 TWNK DMD ANKRD13C GGH ANO2 TRIM55 MYH9 PCDHB2 KLK11 PRDX1 NCCRP1 MAGEE1 GCNT4 GNA13 IGF2R RPL5 CAT
